Paper: PMC7685913
Source: Rummagene, which extracts columns of genes from supplementary tables. Genes are given as human symbols even where the study used another organism, and not in the table's order.

Column: 12016_2020_Article_8825.nxml--Gene
Caption: disorders caused by mutations in genes controlling the inflammatory responses to environmental triggers (Table **1**)  Mutations in monogenic autoinflammatory diseasesMEFVMVKPSTPIP1WDR1NLRP3LPIN2PLCG2TNFAIP3NLRC4NLRP1
Genes (10): LPIN2, WDR1, MEFV, MVK, TNFAIP3, NLRP1, PSTPIP1, NLRP3, PLCG2, NLRC4
